Source: Rummagene, which extracts columns of genes from supplementary tables. Genes are given as human symbols even where the study used another organism, and not in the table's order.

Genes (4): IL18RAP IL6 IL10 IL12B
Column: fimmu-06-00658.nxml--Genes
Caption: most of associations of innate immune response genes and leprosy are summarized in Tables 1–**4**  Summary of associations between genes of interleukins and leprosyIL-6IL-12BIL-12IL12BIL18RAPIL-10

Paper: PMC4709443
